Gene lists read by software from the paper's tables and supplementary files (Rummagene). Names were converted to human gene symbols, whatever the organism studied; row order is not kept.

Genes (11): TPO, IL7, IL2, IL4, IL6, IL5, IL11, EPO, KITLG, CXCL12, IL15
Column: Table_1.docx-0-Supplemental_Table_1_Ensemble_accession_numbers_used_for_amino_acid_comparisons
Caption: homology in cytokines involved in hematopoiesis with humans than mice (Figure 5; Supplemental Table **1**)  Click here for additional data file

Genes (15): IL15, CSF2, FLT3, CSF1, CSF3, EPO, CXCL12, IL4, IL5, KITLG, IL6, IL7, THPO, IL11, IL2
Column: Table_1.docx-0-Supplemental_Table_1_Ensemble_accession_numbers_used_for_amino_acid_comparisons_1
Caption: homology in cytokines involved in hematopoiesis with humans than mice (Figure 5; Supplemental Table **1**)  Click here for additional data file

Paper: PMC6284365
